Paper: PMC6062922
Source: Rummagene, which extracts columns of genes from supplementary tables. Genes are given as human symbols even where the study used another organism, and not in the table's order.

Column: 10020_2018_Article_41.nxml--PSP_genes
Genes (6): TRPV1, ATP2C2, LAMP2, TRPV5, SLC4A4, SLC26A3
